Paper: PMC6689559
Source: Rummagene, which extracts columns of genes from supplementary tables. Genes are given as human symbols even where the study used another organism, and not in the table's order.

Column: ott-12-6227.nxml--Genes
Caption: rad3-related protein (ATR) gene and NM_002185.5:c.731C>T (p.T244I) in the interleukin 7 receptor (IL7R) gene. (**Table 1**)  The profile of gene mutation or copy number variation by a whole exome sequencing in the patient with pulmonary artery sarcomaTranscript ID.ATRIL7RPIK3CATP53KIT
Genes (5): ATR IL7R KIT PIK3CA TP53
